Paper: PMC7793259
Source: Rummagene, which extracts columns of genes from supplementary tables. Genes are given as human symbols even where the study used another organism, and not in the table's order.

Column: pbio.3001045.s010.xlsx-S2A_Table-Unnamed_4
Caption: target analysis uncovered 36 [(mirdb.org) [41,42]] and 19 [Targetscan (www.targetscan.org) [43]] miR-147b predicted targets (**S2 Table**)  miR-147b target prediction output from miRDB and TargetScan.(XLSX)  Click here for additional data file
Genes (36): ACYP2 ADAT3 BDNF BTK C11orf87 CARMIL1 CEBPB COXFA4 CYP2S1 DENND5B EEIG1 FAM222A FBXL19 FKBP1B HOXA9 HOXC6 KMT2A MID1IP1 MUC4 MYORG NDRG4 NSD3 OLFML2A PAX6 POLR3F RAPH1 RMND5A RUNX3 SDHD SEC14L1 SYNGR2 VASP VIPR2 WIPF1 ZFP2 ZHX2

Column: pbio.3001045.s010.xlsx-S2B_Table-S2B_Table_miR-147b_target_prediction_output_from_TargetScan
Genes (18): B4GALT5 BDNF C11orf87 CAPZB CCDC9B CLCN6 COXFA4 CPEB2 DIMT1 KCNA3 KMT2D MEF2A MID1IP1 PPTC7 RAP2B SEPHS1 SYNGAP1 UBE2N
